Paper: PMC9386115
Source: Rummagene, which extracts columns of genes from supplementary tables. Genes are given as human symbols even where the study used another organism, and not in the table's order.

Column: mmc4.csv--heart_egenes
Caption: in alternate-allele pathogenic regions and 353 were from reference-allele-pathogenic regions (Figures 3A and 3B, **Table S3**)  Table S3 Putative gene regulation paths for dHF. Related to Figure 3
Genes (35): SF3B2, SLC5A6, BTN3A2, FES, ATAD5, HP, TNNT3, CEP164, ALKBH3, NRBP1, NPPA, ADAMTSL2, LXN, CTSW, NPPB, ZNF518B, ARHGAP42, CEP70, ZFAND2A, ERAP2, ALDH16A1, APOE, ALDH8A1, ARPC2, HPR, TBX2, MCF2L, CPT1C, MYL4, WNT3, APOC1, KLHL26, ACTG1, MEX3C, SLC48A1

Column: mmc5.csv--heart_egenes
Caption: variants in alternate-allele pathogenic regions and 320 from reference-allele-pathogenic regions (Figures 3C and 3D, **Table S4**)  Table S4 Putative gene regulation paths for cHF. Related to Figure 3
Genes (32): NELFCD, ZFAND2A, CREB3L4, ALDH16A1, LXN, TNNT3, ZNF322, FGD5, FCGRT, SLC48A1, ACTG1, HP, IL17RB, USP36, RYK, ERAP2, ARPC2, SF3B2, NPPA, MYL4, APOC1, NPPB, FES, CEP70, APOE, NRBP1, ITGB3, ALKBH3, KLHL26, MEX3C, SLC5A6, C1GALT1
